Gene lists read by software from the paper's tables and supplementary files (Rummagene). Names were converted to human gene symbols, whatever the organism studied; row order is not kept.

Genes (74): ACTB, ACTN1, ACYP2, ANKRD44, ARHGAP15, ASAP2, ASNS, ASTN2, ATP6V0C, BOLL, BTBD9, C2orf92, CDC42BPB, CHCHD3, CHD8, CLEC3A, CUL3, DHX35, DNASE1, DOP1B, DPP6, EEPD1, EIF3C, EME2, ESR2, EXOC6B, EYS, H1-2, HLA-B, HLA-C, HNRNPA2B1, HSP90AA1, ITGAM, KHDC1, KIF5C, KIZ, MDN1, MLPH, MRPS6, NAPEPLD, NRG1, NRXN1, NUDCD3, OLA1, PDAP1, PDXDC1, POLB, PRSS21, RALY, RBFOX1, REV3L, RGPD2, RHEB, RIPOR1, RIPOR2, RPS29, SCAI, SNX29, SPTLC1, SRPK2, STEAP1B, TNPO3, TRIM50, TRIP11, TRPM6, TSGA10, TSPEAR, TTC39C, TUSC3, UQCC2, UTP23, VPS52, ZNF133, ZNF267
Column: 13046_2023_2605_MOESM3_ESM.xlsx-List_of_peak_of_RIP-seq-Unnamed_18
Caption: transcriptome imbalance of downstream is an important way for RBPs to function in tumors [2**3**]  Additional file 3. List of peak of RIP-seq and KEGG analysis of peak-related genes

Paper: PMC9872320
